Source: Rummagene, which extracts columns of genes from supplementary tables. Genes are given as human symbols even where the study used another organism, and not in the table's order.

Genes (99): ACACB, ACHE, ACP1, AKR1B10, ALK, APP, AR, ATP12A, AVPR1A, BACE2, BCHE, C5AR1, CCR1, CDC25A, CDC25B, CES2, CHRM1, CHRM2, CHRM3, CHRM4, CNR1, CYP11B1, CYP11B2, CYP17A1, CYP19A1, CYP2C19, CYP3A4, CYP51A1, DHCR7, DRD2, ESR1, ESR2, F11, FABP1, FABP3, FABP4, FABP5, G6PD, GABBR1, GCGR, GLRA1, GRM2, HMGCR, HSD11B1, HSD11B2, HTR2B, IDO1, IGF1R, IL6ST, KDR, MAPK14, MAPK3, MDM2, MDM4, MGLL, NOS2, NPC1L1, NPY2R, NR1H2, NR1H3, NR1I3, NR3C1, OPRL1, OPRM1, OXTR, PLA2G1B, POLB, PPARD, PREP, PRKCD, PRKCE, PRKCG, PRKCQ, PTAFR, PTGER1, PTGER2, PTGER4, PTGES, PTGIR, PTPN1, PTPN11, PTPN2, PTPN6, PTPRF, RORA, RORC, SCD, SERPINA6, SHBG, SIGMAR1, SLC6A2, SLC6A4, SQLE, SRC, SREBF2, TACR1, TBXAS1, TOP2A, VDR
Column: 12265_2024_10525_MOESM1_ESM.xlsx-Stigmasterol-Unnamed_1

Genes (96): ABCB1, ABCC1, ABCG2, ACHE, ADORA1, ADORA2A, ADORA3, AHR, AKR1B1, AKR1B10, AKT1, ALDH2, ALOX12, ALOX15, ALOX5, AMY1A, APP, AR, ARG1, AURKB, AVPR2, CA1, CA12, CA2, CA4, CA7, CA9, CBR1, CD38, CDK1, CDK6, CFTR, CSNK2A1, CYP19A1, CYP1B1, DAPK1, DRD4, EGFR, ESR1, ESR2, ESRRA, F10, F2, F7, FLT3, GLO1, GPR35, GRK6, GSK3B, HIF1A, HSD17B1, HSD17B2, IGF1R, IL2, INSR, KDM4E, KDM5A, KIT, MAOA, MAPT, MMP12, MMP2, MMP9, MPG, MPO, MYLK, NAE1, NOX4, OPRD1, PARP1, PDE5A, PFKFB3, PIM1, PLG, PPARG, PRKACA, PRKCB, PRKCG, PRKCZ, PTGS2, PTPN1, PTPRS, RPS6KA3, SLC22A12, SLC29A1, SLC5A2, SQLE, SYK, TNF, TNKS, TNKS2, TOP2A, TP53, TTR, TYR, XDH
Column: 12265_2024_10525_MOESM1_ESM.xlsx-Isovitexin-Unnamed_1

Genes (97): ACE, ADAM10, ADAM12, ADAM17, ADAM9, ADAMTS4, ADAMTS5, ADRA2A, AVPR1A, AVPR2, C3AR1, C5AR1, CAPN1, CBX7, CCKAR, CCKBR, CCR5, CTSB, CTSK, CTSL, CTSS, DPP4, DRD2, ECE1, EDNRA, EDNRB, EPHX2, F2, GALR1, GALR2, GCGR, GHSR, HDAC1, HDAC10, HDAC11, HDAC2, HDAC3, HDAC4, HDAC6, HDAC8, HLA-A, HPGDS, HSD11B1, HTR1A, HTR1D, HTR2A, HTR2C, HTR6, HTR7, MAGI3, MC1R, MC3R, MC4R, MC5R, MEN1, MLNR, MME, MMP1, MMP12, MMP13, MMP14, MMP15, MMP16, MMP17, MMP2, MMP26, MMP3, MMP7, MMP8, MMP9, NMBR, NTSR1, OPRD1, OPRK1, OPRL1, OPRM1, OXTR, PPARG, PPIA, PSMB5, PTGS2, REN, RIPK1, SLC6A4, SRC, SSTR1, SSTR2, SSTR3, SSTR4, SSTR5, ST3GAL1, TACR1, TACR2, TACR3, TRPV1, UGCG, XIAP
Column: 12265_2024_10525_MOESM1_ESM.xlsx-Segetalin_B-Unnamed_1

Genes (98): ABCB1, ABCC1, ABCG2, ACHE, ADORA1, ADORA2A, AHR, AKR1A1, AKR1B1, AKR1B10, AKR1C1, AKR1C2, AKR1C3, AKR1C4, AKT1, ALK, ALOX12, ALOX15, ALOX5, APEX1, APP, ARG1, AURKB, AVPR2, AXL, BACE1, CA1, CA12, CA13, CA14, CA2, CA3, CA4, CA5A, CA6, CA7, CA9, CAMK2B, CD38, CDK1, CDK2, CDK6, CSNK2A1, CXCR1, CYP19A1, CYP1B1, DAPK1, DRD4, EGFR, ESR2, ESRRA, F2, FLT3, GLO1, GPR35, GSK3B, HSD17B1, HSD17B2, IGF1R, INSR, KDM4E, KDR, MAOA, MAPT, MET, MMP12, MMP13, MMP2, MMP3, MMP9, MPG, MPO, MYLK, NEK2, NEK6, NOX4, NUAK1, PARP1, PIK3CG, PIK3R1, PIM1, PKN1, PLA2G1B, PLK1, PTK2, PTPRS, PYGL, SLC22A12, SRC, SYK, TERT, TNKS, TNKS2, TOP1, TOP2A, TTR, TYR, XDH
Column: 12265_2024_10525_MOESM1_ESM.xlsx-Quercetin-Unnamed_1

Genes (288): ABCB1, ABCC1, ABCG2, ACACB, ACE, ACHE, ACP1, ADAM10, ADAM12, ADAM17, ADAM9, ADAMTS4, ADAMTS5, ADORA1, ADORA2A, ADORA3, ADRA2A, AHR, AKR1A1, AKR1B1, AKR1B10, AKR1C1, AKR1C2, AKR1C3, AKR1C4, AKT1, ALDH2, ALK, ALOX12, ALOX15, ALOX5, AMY1A, APEX1, APP, AR, ARG1, ATP12A, AURKB, AVPR1A, AVPR2, AXL, BACE1, BACE2, BCHE, C3AR1, C5AR1, CA1, CA12, CA13, CA14, CA2, CA3, CA4, CA5A, CA6, CA7, CA9, CAMK2B, CAPN1, CBR1, CBX7, CCKAR, CCKBR, CCR1, CCR5, CD38, CDC25A, CDC25B, CDK1, CDK2, CDK6, CES2, CFTR, CHRM1, CHRM2, CHRM3, CHRM4, CNR1, CSNK2A1, CTSB, CTSK, CTSL, CTSS, CXCR1, CYP11B1, CYP11B2, CYP17A1, CYP19A1, CYP1B1, CYP2C19, CYP3A4, DAPK1, DHCR7, DPP4, DRD2, DRD4, ECE1, EDNRA, EDNRB, EGFR, EPHX2, ESR1, ESR2, ESRRA, F10, F11, F2, F7, FABP1, FABP3, FABP4, FABP5, FLT3, G6PD, GABBR1, GALR1, GALR2, GCGR, GHSR, GLO1, GLRA1, GPR35, GRK6, GRM2, GSK3B, HDAC1, HDAC10, HDAC11, HDAC2, HDAC3, HDAC4, HDAC6, HDAC8, HIF1A, HLA-A, HMGCR, HPGDS, HSD11B1, HSD11B2, HSD17B1, HSD17B2, HTR1A, HTR1D, HTR2A, HTR2B, HTR2C, HTR6, HTR7, IDO1, IGF1R, IL2, IL6ST, INSR, KDM4E, KDM5A, KDR, KIT, MAGI3, MAOA, MAPK14, MAPK3, MAPT, MC1R, MC3R, MC4R, MC5R, MDM2, MDM4, MEN1, MET, MGLL, MLNR, MME, MMP1, MMP12, MMP13, MMP14, MMP15, MMP16, MMP17, MMP2, MMP26, MMP3, MMP7, MMP8, MMP9, MPG, MPO, MYLK, NAE1, NEK2, NEK6, NMBR, NOS2, NOX4, NPC1L1, NPY2R, NR1H2, NR1H3, NR1I3, NR3C1, NTSR1, NUAK1, OPRD1, OPRK1, OPRL1, OPRM1, OXTR, PARP1, PDE5A, PFKFB3, PIK3CG, PIK3R1, PIM1, PKN1, PLA2G1B, PLG, PLK1, POLB, PPARD, PPARG, PPIA, PREP, PRKACA, PRKCB, PRKCD, PRKCE, PRKCG, PRKCQ, PRKCZ, PSMB5, PTAFR, PTGER1, PTGER2, PTGER4, PTGES, PTGIR, PTGS2, PTK2, PTPN1, PTPN11, PTPN2, PTPN6, PTPRF, PTPRS, PYGL, REN, RIPK1, RORA, RORC, RPS6KA3, SCD, SERPINA6, SHBG, SIGMAR1, SLC22A12, SLC29A1, SLC5A2, SLC6A2, SLC6A4, SQLE, SRC, SREBF2, SSTR1, SSTR2, SSTR3, SSTR4, SSTR5, ST3GAL1, SYK, TACR1, TACR2, TACR3, TBXAS1, TERT, TNF, TNKS, TNKS2, TOP1, TOP2A, TP53, TRPV1, TTR, TYR, UGCG, VDR, XDH, XIAP
Column: 12265_2024_10525_MOESM1_ESM.xlsx-297_targets-CYP51A1

Genes (51): ABCB1, ABCC1, ABCG2, ACE, AHR, AKR1A1, AKR1B1, AKT1, ALDH2, BCHE, C5AR1, CBR1, CCR5, CDK2, CNR1, CTSB, CYP19A1, CYP1B1, CYP2C19, CYP3A4, ECE1, EGFR, ESR1, FABP3, HIF1A, HLA-A, HMGCR, IGF1R, IL2, IL6ST, INSR, KIT, MAPK14, MDM2, MME, MMP1, MMP14, MMP2, MPO, OPRM1, PIK3CG, PIK3R1, PTGS2, REN, RIPK1, SRC, TACR1, TERT, TNF, TOP2A, TTR
Column: 12265_2024_10525_MOESM2_ESM.xlsx-String_interactions_short-node1

Genes (52): ABCC1, ABCG2, AHR, AKR1B1, AKT1, ALDH2, BCHE, CBR1, CCR5, CDK2, CNR1, CTSB, CYP19A1, CYP1B1, CYP2C19, CYP3A4, ECE1, EGFR, EPHX2, ESR1, GPR35, HIF1A, HLA-A, HMGCR, HTR2A, IGF1R, IL2, IL6ST, INSR, KIT, MAPK14, MDM2, MME, MMP1, MMP14, MMP2, MPO, OPRM1, PIK3CG, PIK3R1, PTGS2, REN, RIPK1, SLC5A2, SRC, TACR1, TERT, TNF, TOP2A, TP53, TTR, XDH
Column: 12265_2024_10525_MOESM2_ESM.xlsx-String_interactions_short-node2

Genes (57): ABCB1, ABCC1, ABCG2, ACE, AHR, AKR1A1, AKR1B1, AKT1, ALDH2, BCHE, C5AR1, CBR1, CCR5, CDK2, CNR1, CTSB, CYP19A1, CYP1B1, CYP2C19, CYP3A4, ECE1, EGFR, EPHX2, ESR1, FABP3, GPR35, HIF1A, HLA-A, HMGCR, HTR2A, IGF1R, IL2, IL6ST, INSR, KIT, MAPK14, MDM2, MME, MMP1, MMP14, MMP2, MPO, OPRM1, PIK3CG, PIK3R1, PTGS2, REN, RIPK1, SLC5A2, SRC, TACR1, TERT, TNF, TOP2A, TP53, TTR, XDH
Column: 12265_2024_10525_MOESM2_ESM.xlsx-MCODE-name; 12265_2024_10525_MOESM2_ESM.xlsx-MCODE-shared_name

Paper: PMC11519163
